Source: Rummagene, which extracts columns of genes from supplementary tables. Genes are given as human symbols even where the study used another organism, and not in the table's order.

Genes (103): ACKR3 AGO1 AIF1L AMOT ANTXR1 ARHGAP28 ATAD2 AUTS2 BICC1 CARHSP1 CDK14 CDKN2C CENPF CENPM CNPY4 CRIP2 CTXN1 CYP26B1 DAG1 DNAJB2 DPYSL4 DYNC2I2 E2F2 EFHC1 EYA1 FAAP100 FAM111A FAM168A FEN1 FLRT3 FXYD6 GASK1B GDF11 GFUS GLIPR2 GP1BB GPC1 GPC6 HCFC1R1 HEG1 HSPA1A IFI44 IFI6 IPO8 KIF20A KLF11 KPNA2 LMNA LOXL1 LRIG3 MAP3K6 MCM5 MIF MUC1 MYC NACC2 NCAPD2 NNMT NNT NRBP2 NTM OLFML2A PACSIN3 PAFAH1B3 PALLD PALM PARP9 PCNA PHACTR4 PHLDB1 PLEC PLXNB2 PODXL2 PRCP PRICKLE1 PXMP2 RHOBTB3 SAC3D1 SEMA3B SETMAR SKP2 SLC25A10 SLC38A10 SMARCA2 SPEG STEAP3 STMN1 TEAD2 TK1 TLN2 TMEM14A TMEM237 TMEM45A TNFRSF11B TRAM2 TRIP6 TUB TUBA1A TUBB YTHDF2 ZBTB20 ZFHX4 ZHX1
Column: jcav11p3623s2.xlsx-Low-expression_group-Unnamed_1
Caption: Supplementary table  Click here for additional data file

Genes (92): ACKR3 AIF1L ARL6IP1 ATAD2 AUTS2 BICC1 CARHSP1 CDK14 CDKN2C CENPF CENPX CNPY4 CRIP2 CTXN1 CYP26B1 DAG1 DNAJB2 DPYSL4 DYNC2I2 E2F2 EFHC1 EYA1 FAAP100 FAM111A FAM168A FEN1 FXYD6 GASK1B GLIPR2 GPC1 GPC6 HCFC1R1 HMGN2 HSPA1A IFI44 IFI6 IL11RA IPO8 KIF20A LMNA LOXL1 LRIG3 MCM5 MIF MUC1 MYC NACC2 NCAPD2 NNMT NRBP2 NTM NUP62 OLFML2A PACSIN3 PAFAH1B3 PALLD PALM PCNA PHACTR4 PHLDB1 PLEC PODXL2 POLR2J3 POLR3H PRCP PRICKLE1 PXMP2 RHOBTB3 SAC3D1 SETMAR SKP2 SLC25A10 SLC38A10 SMARCA2 SPEG STEAP3 STMN1 TEAD2 TK1 TLN2 TMEM14A TMEM237 TMEM45A TNFRSF11B TRAM2 TRIP6 TUBA1A TUBA1B TUBB YTHDF2 ZBTB20 ZHX1
Column: jcav11p3623s2.xlsx-Low-expression_group-Unnamed_6
Caption: Supplementary table  Click here for additional data file

Genes (85): ACKR3 AIF1L ATAD2 AUTS2 BICC1 CARHSP1 CDK14 CDKN2C CENPF CNPY4 CRIP2 CTXN1 CYP26B1 DAG1 DNAJB2 DPYSL4 DYNC2I2 E2F2 EFHC1 EYA1 FAAP100 FAM111A FAM168A FEN1 FXYD6 GASK1B GLIPR2 GP1BB GPC1 GPC6 HCFC1R1 HSPA1A IFI44 IFI6 IPO8 KIF20A LMNA LOXL1 LRIG3 MCM5 MIF MUC1 MYC NACC2 NCAPD2 NNMT NRBP2 NTM OLFML2A PACSIN3 PAFAH1B3 PALLD PALM PCNA PHACTR4 PHLDB1 PLEC PODXL2 PRCP PRICKLE1 PXMP2 RHOBTB3 SAC3D1 SETMAR SKP2 SLC25A10 SLC38A10 SMARCA2 SPEG STEAP3 STMN1 TEAD2 TK1 TLN2 TMEM14A TMEM237 TMEM45A TNFRSF11B TRAM2 TRIP6 TUBA1A TUBB YTHDF2 ZBTB20 ZHX1
Column: jcav11p3623s2.xlsx-Low-expression_group-Unnamed_11; jcav11p3623s2.xlsx-Low-expression_group-Unnamed_13
Caption: Supplementary table  Click here for additional data file

Genes (175): AARS1 ACP6 ACSL4 ACSS1 ADARB1 ADORA2B AIP AKNA ANTXR2 ARG2 ARHGDIB ASB1 ATP5MJ BACC1 BCAT1 BTG1 CARD8 CATSPER1 CD68 CENPV CHCHD10 CLPSL2 CMIP CNIH1 COG2 COL13A1 CRYBB2 CTH CYP27B1 CYSTM1 DDIT3 DDX10 DHRS7 DHX32 DNAJB9 DNPH1 DOCK10 DRG2 DTD1 DUSP4 DUSP5 ECHDC2 EIF1 EMC4 EMC6 EML2 ENOSF1 ERMP1 EXOC2 FADD FAM107B FAM89A FHL1 FKBP11 FOSL1 FOXA2 FRMD4A GADD45A GAL GCNT2 GDF15 GEM GFPT2 GOT1 GPAT3 GPSM3 HACL1 HEY1 HOXB2 HOXB9 IER3 INO80C IRS2 ITGA2 KCNG1 KIF1A LARP1B LARP6 LONP1 LONRF1 LRRC49 LTO1 LYAR LYN LYPLA1 MCOLN2 MECOM MID2 MLKL MOCOS MRM3 MRPL21 MRPS10 MSX1 MTFR1 MTMR10 MTMR11 MUTYH MXD1 NAMPT NDFIP2 NDUFV1 NET1 NFE2L3 NMNAT2 NPC1 NUMB PAMR1 PFKP PITPNC1 PITRM1 PLAG1 PNP POLRMT POU2F2 PPARG PPP1R15A PPP6R3 PRDM8 PRKCE PRXL2A PYCARD PYGB RAC2 RGS10 RGS20 RIPK2 RNF113A RPAIN RPL17 RPL37 RPUSD3 RSL24D1 SH2D2A SHMT2 SINHCAF SLC16A5 SLC25A37 SLC35G2 SLCO4A1 SMAGP SMIM29 SMOX SPIRE1 SPRED1 SPRY2 SQSTM1 SRGAP1 ST6GAL1 STAMBPL1 STC1 STX16 STX1A SUPT3H TACC2 TBXAS1 TCEA3 TFAP2C TFPI TFPI2 TM6SF1 TMEM256 TMEM42 TMEM71 TNFRSF10B TOM1L1 TRIB3 TSC22D3 TTC19 UBQLN1 ULBP1 VWA5A WARS1 WSCD1 XKR6
Column: jcav11p3623s2.xlsx-high-expression_group-Unnamed_1
Caption: Supplementary table  Click here for additional data file

Genes (154): AARS1 ABTB3 ACP6 ACSL4 ADORA2B AIP ANTXR2 ARHGDIB ASB1 ATP5MJ BACC1 BCAT1 BTG1 CATSPER1 CCNDBP1 CD68 CEBPB CENPV CHCHD10 CLPSL2 CMIP CNIH1 COG2 COL13A1 CRYBB2 CTH CYP27B1 DDIT3 DDX10 DHRS7 DHX32 DNAJB9 DOCK10 DRG2 DTD1 DUSP4 DUSP5 ECHDC2 EIF1 EMC4 EMC6 EML2 EXOC2 FADD FAM107B FAM89A FHL1 FKBP11 FOSL1 FOXA2 FRMD4A GADD45A GAL GDF15 GFPT2 GOT1 GPAT3 GPSM3 GSTO1 HACL1 HEY1 HOXB2 HOXB9 IER3 INO80C ITGA2 KCNG1 KIF1A LARP1B LARP6 LONP1 LRRC49 LTO1 LYAR LYN MCOLN2 MICB MID2 MLKL MOCOS MOSMO MRM3 MRPL21 MRPS10 MSX1 MTFR1 MTMR11 MUTYH NDFIP2 NDUFS7 NDUFV1 NET1 NFE2L3 NPC1 NRARP PAMR1 PFKP PITPNC1 PNP POU2F2 PPARG PPP1R15A PPP6R3 PRKCE PRXL2A PYCARD PYGB RAC2 RGS10 RGS20 RIOK3 RIPK2 RNF113A RPAIN RSL24D1 SH2D2A SHMT2 SINHCAF SLC16A5 SLC25A37 SLC35G2 SLCO4A1 SMAGP SMIM29 SMOX SPIRE1 SPRED1 SPRY2 SQSTM1 SRGAP1 ST6GAL1 STAMBPL1 STC1 STK24 STX16 STX1A SUPT3H TACC2 TBXAS1 TCEA3 TFAP2C TFPI TMEM256 TMEM42 TMEM71 TNFRSF10B TRIB3 TSC22D3 TTC19 UBQLN1 ULBP1 UPP1 WARS1 WSCD1
Column: jcav11p3623s2.xlsx-high-expression_group-Unnamed_6
Caption: Supplementary table  Click here for additional data file

Genes (137): AARS1 ACP6 ACSL4 ADORA2B AIP ANTXR2 ARHGDIB ASB1 BACC1 BCAT1 BTG1 CATSPER1 CD68 CENPV CHCHD10 CLPSL2 CMIP CNIH1 COG2 COL13A1 CRYBB2 CTH CYP27B1 DDIT3 DDX10 DHRS7 DHX32 DNAJB9 DOCK10 DRG2 DTD1 DUSP4 DUSP5 ECHDC2 EIF1 EMC4 EMC6 EML2 EXOC2 FADD FAM107B FAM89A FHL1 FKBP11 FOSL1 FOXA2 FRMD4A GADD45A GAL GDF15 GFPT2 GOT1 GPAT3 GPSM3 HACL1 HEY1 HOXB2 HOXB9 IER3 INO80C ITGA2 KCNG1 KIF1A LARP1B LARP6 LONP1 LRRC49 LYAR LYN MCOLN2 MID2 MLKL MOCOS MRM3 MRPL21 MRPS10 MSX1 MTFR1 MTMR11 MUTYH NDFIP2 NDUFV1 NET1 NFE2L3 NPC1 PAMR1 PITPNC1 PNP POU2F2 PPARG PPP1R15A PPP6R3 PRKCE PYCARD PYGB RAC2 RGS10 RGS20 RIPK2 RNF113A RPAIN RSL24D1 SH2D2A SHMT2 SLC16A5 SLC25A37 SLC35G2 SLCO4A1 SMAGP SMOX SPIRE1 SPRED1 SPRY2 SQSTM1 SRGAP1 ST6GAL1 STAMBPL1 STC1 STX16 STX1A SUPT3H TACC2 TBXAS1 TCEA3 TFAP2C TFPI TMEM256 TMEM42 TMEM71 TNFRSF10B TRIB3 TSC22D3 TTC19 UBQLN1 ULBP1 WARS1 WSCD1
Column: jcav11p3623s2.xlsx-high-expression_group-Unnamed_11; jcav11p3623s2.xlsx-high-expression_group-Unnamed_13
Caption: Supplementary table  Click here for additional data file

Paper: PMC7150450
